Paper: PMC9940404
Gene lists read by software from the paper's tables and supplementary files (Rummagene). Names were converted to human gene symbols, whatever the organism studied; row order is not kept.

Column: 13229_2023_540_MOESM1_ESM.docx-0-Amplicon_gene
Caption: Guide RNAs (gRNAs) were designed to target exon 4 of the human SETBP**1**  Additional file 1: Table S1. Primers for PCR and qPCR used in the study. qPCR primers were designed to anneal at 60C
Genes (15): ASCL1 BCL11B FOXG1 GAPDH GLI3 HES1 NANOG NES OTX2 PAX6 POU5F1 SETBP1 SOX1 SOX2 TBR1
